Paper: PMC12131617
Source: Rummagene, which extracts columns of genes from supplementary tables. Genes are given as human symbols even where the study used another organism, and not in the table's order.

Column: 41065_2025_470_MOESM2_ESM.docx-0-Gene_Symbol
Genes (20): PCNA, CCNB2, AURKB, TOP2A, MCM2, MKI67, AURKA, CDC20, CDC25A, CDK1, MCM5, MCM3, CCNB1, TYMS, MCM4, PTTG1, MCM7, RRM2, CCNA2, MCM6
